Paper: PMC12479891
Source: Rummagene, which extracts columns of genes from supplementary tables. Genes are given as human symbols even where the study used another organism, and not in the table's order.

Column: 41431_2025_Article_1870.nxml-Table_1-Ion_channel
Genes (12): ALG13, ASNS, CACNA1E, CAD, CYFIP2, KCNT1, MOCS2, SLC13A5, SLC52A3, SLC6A5, SUOX, TPP1

Column: 41431_2025_Article_1870.nxml-Table_1-Metabolic
Genes (7): ACBD5, ARX, B4GALNT1, BRAT1, CUL4B, DNM1, PRUNE1

Column: 41431_2025_Article_1870.nxml-Table_1-Miscellaneous_Mitochondrial
Genes (5): FLVCR2, GLDC, HADHB, MFSD8, STUB1

Column: 41431_2025_Article_1870.nxml-Table_2-Age_at_diagnosis
Genes (15): ALG13, BRAT1, CAD, GLDC, KCNQ2, KCNQ5, KCTD7, POLG, SCN1A, SCN2A, SCN8A, SLC52A3, SLC6A5, SUOX, TPP1

Column: 41431_2025_1870_MOESM1_ESM.xlsx-Sheet1-gene
Genes (40): ALG13, ANKRD11, ARX, ASNS, B4GALNT1, BRAT1, BSND, CAD, CUL4B, CYFIP2, DMD, DNM1, DNM1L, FLVCR2, GLDC, GRM1, HADHB, KCNQ2, KCNQ5, KCNT1, KCTD7, MECP2, MFSD8, MOCS2, POLG, PPP2R5D, PRRT2, PRUNE1, SCN1A, SCN2A, SCN8A, SLC13A5, SLC52A3, SLC6A5, STUB1, STXBP1, SUOX, SYNGAP1, TAF1, TLR3
